Paper: PMC3110206
Source: Rummagene, which extracts columns of genes from supplementary tables. Genes are given as human symbols even where the study used another organism, and not in the table's order.

Column: pone.0020804.s011.xls-Supplementary_table_6-Gene_Symbol
Caption: of non-zero regression coefficients in 1000 bootstrapped datasets. The SEM inferred 627 putative regulators (**Table S6**)  List of 627 putative master regulators of E-cadherin which were estimated by a structual equation model (SEM) with the elastic net. (XLS)  Click here for additional data file
Genes (460): ZNF155 LHX6 TMF1 NR2C2 ANKRD1 DIDO1 TBL1XR1 PCBD1 NKX2-1 RFC1 ELK3 RORB CAND1 ZDHHC13 GTF2F1 ARID5B FOSB TP53 SF1 TFCP2L1 KLF4 HDAC5 MED21 RING1 CREG1 XBP1 ARID1A CITED2 TRANK1 ETV7 SAP18 ZNF140 ELF3 NRF1 RSF1 SS18L1 SOWAHC ELF5 ZIC1 NKX3-2 DMTF1 ANKRD2 PPARG ANKHD1 NFKB1 EDF1 PEX14 KLF12 NKX2-5 NR6A1 ZEB2 TCF7L1 EMX2 TCF7L2 SSRP1 ZNF143 PRDM16 DLX5 ID1 RBPJL SP3 MED27 BMAL2 YY1 MAFG DNMT3L MAX ZNF287 NCOA2 TCEA2 ATF3 CPAP TDP2 TADA3 ERF TSC22D4 IRF7 NCOA3 MYBL1 MRTFB PRDM1 SOX13 ZNF33B PAX1 MEF2D ASB9 POLR3E FOS REXO4 DRAP1 C1D CDX2 SCML2 HDAC2 NFIC PAWR ZSCAN5A LSR TFDP2 SAP30 ARB2A SHOX2 PHB1 EHMT2 NFIX PIAS2 NR2C1 PBX3 CXXC1 FOXO4 MED14 POLR3D PAX9 PRRX2 NFAT5 ZNF133 NR1H4 ASB4 DCP1A TRIM32 PPARGC1A TBPL1 VENTX CDKN2C MYCBP HOXB9 CBFB SCAND1 HOXA1 HSF2 ZNF175 KMT2A ZNF83 HOXD1 AHCTF1 ZBTB17 EHF UBA52 VEZF1 LHX1 ZKSCAN5 SCMH1 NAB1 FOXA2 ZKSCAN7 ELK1 HMGB2 FOXC1 PRRX1 TRIM27 ZSCAN2 POU6F1 NFYB ESRRB CYLD SNAPC5 CEBPG TRIM29 HNRNPD NAT8 RUNX3 ZBTB18 PIR ZEB1 ZFP37 GATA6 NR2F1 PBX1 NR1H2 HES1 LRRFIP1 IRF2BP1 RUVBL1 FOXF1 OVOL1 UBTF MYCL ZBTB7A SMARCC2 ESR1 NANOG SRY NKX2-8 IFI16 CIRSR LHX2 TBX5 MXI1 GCM1 IKZF4 LHX5 ZNF142 SMAD7 NCOA4 TFB1M SAP30BP MSL3 TBX3 MBD1 DLX6 CEBPA LDB2 NR5A2 ASB6 ZNF236 REST TOB1 SALL1 ZNF197 ZNF423 ZNF81 TRIP4 VSX1 MYF6 MLLT1 NFKBIL1 HOXC11 MECP2 RFXANK DBP LITAF RAD54L2 PYCARD NR4A1 KLF13 PGR ZNF132 ANKRA2 HMBOX1 BTAF1 NR3C2 NPAS1 TCF4 NOTCH2 SSBP2 TCF3 DEAF1 SIN3B FOSL1 POU4F2 CREB5 UBP1 GSC2 GRHL2 IRF6 HTATIP2 ZNF91 TFAP4 SRCAP MED16 HSF1 FOXE3 ETS2 TAF1 HIF1A NOTCH4 ANKEF1 PREB TGIF1 SMARCD3 ANKRD36 RXRB VGLL1 KAT6B HOPX SIX5 ECD TAF6 HDAC1 ZNF292 TFE3 ZSCAN26 SMARCC1 ONECUT2 ASCC1 RELA ZNF80 ZNF189 TBR1 BCORL1 MYBBP1A ALX4 MEN1 DLX2 YEATS4 TBP ATF7 ETV4 ZNF202 PAX6 HOXD13 NOTCH1 KLF5 NR0B2 ATOH1 ID4 CRX ZNF45 HEXIM1 NRBF2 MEIS2 MAF PLAGL1 JARID2 TFAP2C NR2F6 E4F1 RCAN1 RLF TULP1 MED13 MEF2A NFATC1 IRX4 PPARA HOXD9 TGFB1I1 FUBP3 PAX3 GTF2A2 MXD3 FLI1 HDAC3 KDM4A OSTF1 ILF2 HOXA10 HLF CLPB CALR KLF3 NKRF GTF3A CDKN2B HLX RARA ATF2 TCF15 LDB1 MZF1 HOXC4 KLF9 MYEF2 SOX4 ASCL2 UBN1 MMS19 ZNF35 FOXA1 KANK2 ZSCAN31 CREBL2 HNF1B FEM1B RFX5 ANKZF1 TFAP2A TTF1 HMG20B BAZ1B FUBP1 ZNF217 NEUROG1 DAXX CIITA SIX3 TARDBP TSG101 MECOM CEBPE CEP290 POU4F3 MSRB2 CERS4 SPI1 ZNF215 TUB BATF3 CITED1 HCFC2 EZH2 BHLHE41 ASB1 RUVBL2 EN2 EHMT1 CIC ANKRD7 SUPT4H1 PSMD9 IKZF1 LMO4 NR2E1 MYNN SOX17 THRAP3 PAX2 AFF4 POU3F2 NCOR2 TRPS1 TFAP2B OVOL2 HEYL GLI3 YBX3 LMO3 GTF2E1 SOX12 BPTF SIM1 HIC1 RBPJ FOXJ1 ETS1 HOXC5 TGS1 E2F2 BCL10 ASCL1 PKNOX1 NFIB NOC2L EPAS1 ZHX3 NRIP1 STAT4 KLF2 ANKRD6 SNAPC4 MTA1 NAB2 RUNX2 SOX3 HOXC13 CAND2 E2F3 RELB FOXN2 FOXL1 TAF1B ZNF165 GBX1 ZNF135 SERTAD2 SOX15 SNAI1 TLE1 MNT BNC1 TAF9B ZSCAN9 ZFX ONECUT1 SNAPC2 TBX19 HNF1A HOXC8 HDAC9 GATA3

Column: pone.0020804.s014.xls-tab_S9-Regulator; pone.0020804.s012.xls-20110124_fdr-Unnamed_0
Caption: (12.42 and 16.57, respectively) which was ranked 15-th and 10-th among the 1732 regulators (**Table S9**)  List of the changes in the regulatory effects from 1732 regulators to E-cadherin and vimentin during the EMT. (XLS)  Click here for additional data file
Genes (1188): SHOX HBP1 RORB E4F1 TRIM66 CCNT2 RYBP TRIM27 PLAGL1 RELB CIITA SOX3 NAB1 PHF1 HOXA4 CAND2 POU3F3 FOXO1 MECP2 SOX30 FOXE1 PMF1 NFIX SUPT5H SMAD6 TRANK1 SALL2 IRX4 MLX MYCL GLI2 HMGA1 IKZF3 VEZF1 ZNF41 HMGN1 RUNX1 PKNOX1 KHDRBS1 TCF7L2 BAZ1B MED27 MYF6 ESR1 PSMC5 TCF3 ATN1 INVS MAML3 BACH2 TANC2 RREB1 IRF5 POLR3K PSMC3 DIDO1 ZNF345 FOXA2 KANK1 HEY2 ARID4A SUV39H2 MYC NCOA2 ZNF675 SIAH2 NR0B2 ZBTB35 RCOR1 CPAP ATF6B ZNF384 TLE5 SRSF2 HOXB6 MED6 TFAM MYOG SNAI1 OSTF1 TDP2 KAT6A TAF1A SRY POU2F2 HOXB7 ATF2 BCOR TBX5 NFIL3 HTATIP2 PRDM1 TAF4B CTCF TBL1XR1 MED7 CIRSR RBL1 HCFC2 GATA3 ATF5 FOXD1 PBX2 NAB2 HIF1A BARX2 ZNF593 CBX4 PAX5 TAF7L ASB9 NAA15 RBPJ CBFA2T3 KLF2 HMBOX1 NRIP2 EPAS1 PCGF2 BARX1 CEBPB ARID5A CDX4 ABT1 MYCBP IFI16 ETV7 MBTPS1 ELK3 ZNF136 TAF6L ZBTB18 HDAC7 MYF5 FOXI1 LMCD1 LBX1 CDX2 C1D TCERG1 ESRRB TCF21 PEX14 ZNF180 ASH2L HSBP1 KLF3 ASCL3 ILF2 MAFG YAP1 PITX1 NR2F1 IRF8 CCNT1 MAX HTT ASB1 MED23 SIRT1 NFRKB FOXC1 PREB POU3F1 ATF1 ZKSCAN5 CARF SMARCD3 ZNF253 HOXB9 TRIM29 HCFC1 PURA ZNHIT3 EGR1 PAX7 NFE2L1 RNF25 SMARCC1 NR2E3 HLX EHMT2 NR2C2 CNTRL AIP VPS72 KANK2 BCL6 BACH1 NFX1 SOX14 PIAS4 ANKRD7 HEXIM1 ATF6 CREG1 SP3 HOXB3 RPL7 CNOT7 BTF3 TCF12 HUWE1 FEM1C PPARA NCOA4 NFKBIA ZNF35 GTF3C5 NFATC3 HDAC9 HOXC5 TBR1 ZNF24 SOX5 ASCL1 TRIM33 TFAP2A ADNP KLF15 CITED2 CDKN2B HOPX ZSCAN31 RFXANK TAF7 ALX3 NPAS1 ZNF85 CBL EVX1 KLF10 HOXA2 DLX4 ERCC6 NR3C1 POU3F2 ETV3 CREB3 SUB1 SIN3B ATF7IP NRF1 CDKN2AIP BRD8 SOX13 BCORL1 TFEB POU2F1 CNOT2 BAZ2A TBX3 TCF4 SMAD2 DLX6 SIX6 HSF2 DDX54 PIAS1 CREM MDM2 NRBF2 POU1F1 ZNF132 NFYB GBX1 ZKSCAN4 HOXA3 PA2G4 E2F3 ASCC1 CREBL2 GSC2 MAZ IKZF1 IRF6 BHLHE40 SSBP3 ZNF211 TAF4 SCML2 SSX1 VGLL1 PPARG HOXC6 NAT8 RNF6 TFEC TAF5 TADA3 BTG2 PAX4 TCEA2 HOXC8 SOX12 ID4 BMI1 MLLT1 SPI1 ZHX3 TAF1B HIC1 MITF LRRFIP1 FOXO4 BRF1 TFCP2L1 NCOA6 RB1 NR5A1 TAF12 ZNF157 ETS2 ETV6 HR ARID3A ZNF274 SERTAD3 VDR KMT2A IRF3 MBD1 REL GABPA TULP1 CALCOCO1 SKP1 BMAL1 SIX2 SMAD1 MEIS1 BARD1 VAV1 ZNF202 SCML1 PGR FUBP1 CREBBP MED13 RAI14 FOXJ1 ELL ASB6 HHEX GLI1 ZNF134 NR2E1 CEBPA CNBP PGRMC2 MYNN SNAI2 ZBTB16 POU4F3 LMO3 KLF7 MXD1 UTF1 FEV KAT5 ZNF226 PRDM10 ING1 RNF2 NFKB2 SRF TRIM16 NR4A2 PAX1 TFB1M ELK4 TAF2 IKZF2 GTF2H4 HSF4 ID2 SATB2 PDX1 FOXJ2 TBPL1 DBP MED15 SCMH1 SNAPC5 MED20 ZNF263 PLAGL2 MYBL2 NKX3-2 CAND1 TSC22D4 ING2 MED21 UBTF MAFB EED MED16 NR0B1 IRF4 LHX3 EGR2 ENO1 HESX1 POLR2I ELF4 HOXB5 HOXD13 RNF19A HDAC2 CLIP2 NEUROD1 NCOA3 TFDP2 ATF7 WWTR1 HOXD9 MECOM MTA1 LYL1 TRIM24 HOXA10 NFE2 HOXC13 NCOR1 CBFA2T2 MZF1 ETV4 MEN1 GCM1 PBX1 SNCAIP SIM1 NR1I3 SUPT16H NR2C1 MYT1L FOSL1 SPEN RBM39 RBCK1 TAF11 JUNB NR4A3 SP140 HOXA1 CEBPE SLC2A4RG DR1 TRIP11 SMARCE1 NR1H2 SMAD7 AHR ZBTB38 TFAP2C CARM1 ONECUT1 MBD2 PHOX2A MMS19 ARNT HIVEP3 EMX2 GTF2F2 TLE2 BRWD1 PPARD ZFPM2 TAF5L SOX2 MYOD1 NEUROD2 ARID1A GTF2F1 HAND1 TRIM28 KLF6 RBL2 RBFOX2 HMGB2 IKZF4 TBX6 ZMIZ2 ZNF83 YBX1 NFE2L2 HNF1B TAX1BP3 WT1 CEP290 TBX1 DRAP1 TUB NANOG MYT1 GLI3 HIRA POLD3 GCFC2 NHLH1 KLF12 MBTPS2 ZNF227 TCF15 ZNF133 RORA GTF2E2 MED12 ALX1 MRTFB ATF4 ZNF135 MED4 TSC22D1 FUS ZSCAN5A ASH1L ZNF148 CTNNB1 GTF2IRD1 ZNF423 RNF14 BRCA2 ZFP36L1 URI1 TBX19 ANKRD49 TRIP13 FOXK2 RBPJL CCNE1 KDM4A LHX1 TFDP1 GTF2H1 DEAF1 NR1D2 TGIF2 MTA2 ZSCAN12 TFE3 ETS1 HIF3A SEPTIN10 KLF13 SNW1 TP53 ECSIT ZNF91 FOSL2 CRX ZHX2 GATA4 OVOL2 PRDM4 CBX2 DEK MYBBP1A EN1 PSMD10 PAX6 RFX2 HOXA5 MXD4 VENTX DNMT3L AR PHB2 TCF7 ZBTB25 SP100 SSBP2 MYCN CNOT8 POU6F1 HOXB1 PROX1 CCNH CEBPD BATF3 FOXE3 MED14 NMI ZBTB7A SF1 TRIP4 PPP1R13L ERG E2F1 TRRAP ZNF155 NFATC4 CREB3L1 NCOR2 ERF SUPT4H1 PCBD1 BPTF HES2 ZNF45 HMGA2 JUN PATZ1 HDAC4 TSG101 ANKZF1 MAML1 HES1 ANKEF1 SREBF2 NFAT5 POU2AF1 FLI1 POU4F1 EMX1 ZNF197 BCL3 TCF25 MSX2 JARID2 MNT SQSTM1 PQBP1 ZNF140 TGFB1I1 CIAO1 ETV5 FHL5 TGIF1 HDAC6 SOX4 GTF2E1 ANKRD1 PROP1 VSX1 GTF2A1 TEAD1 TP73 ZNF443 GABPB1 FOXB1 HLTF PIAS3 SCRT1 CLOCK TAF1C OLIG2 TLE4 REXO4 TBX2 PAX3 ZFX THRB HDAC1 EAF2 GTF3C2 HOXA6 BRF2 TADA2A ZFP37 LMO4 TCEA1 POLR3D HOXB13 ELOA PDLIM1 HIVEP2 CALR GAS7 BTAF1 STAT3 ELOB ZEB2 ZNF394 ECD RARG PHB1 YY1 SOX11 PITX2 ZNF207 TULP4 SSRP1 TAF9 MTF2 MNX1 LEF1 STAT6 HOXA11 DMTF1 MAFF CDKN2A NR5A2 POU5F1B GATA2 CLPB MYB BUD31 RUNX1T1 GFI1 HCLS1 NR1H4 SUPT6H CEBPG NR6A1 RBBP7 ANKRD2 TAF10 SMARCA1 HNRNPD DAXX PYCARD ANKRD55 ZEB1 AIRE IRF9 KAT6B MSC MEF2A IRX5 BNC1 SOX10 HTATSF1 RAD54L2 AHCTF1 BHLHE41 ZNF175 SNAPC2 NFYC LITAF ZNF81 ANKRD26 DMRT1 CRTC1 FUBP3 CIC CERS6 ISL1 KDM5A STAT4 HOXC10 FBXW7 RUNX3 NOTCH3 ANKRA2 KEAP1 HOXC4 TRIM32 NKX2-2 TRPS1 ELF3 ZKSCAN1 MXI1 ELOA2 GTF3A LHX2 MPHOSPH8 MYEF2 UBE2K RFX1 RAX SS18L1 CERS2 E2F6 ZFHX3 ZNF236 TAF1 CITED1 HOXD12 MEOX1 COPS2 CREB1 LBH TCEAL1 MRTFA LRCH4 TFAP4 FOXG1 ANKRD6 NEUROG1 LHX6 ZNF277 ZSCAN9 BMAL2 SAP30 ZNF350 HAND2 STAT2 RXRA ZNF444 E2F2 HOXB8 NR4A1 NRIP1 ONECUT2 ZKSCAN3 NOTCH4 GCM2 GMEB1 TRIM22 STAT5A ETV1 KLF9 GTF3C3 SMAD9 KAT2B LMO1 FOXM1 TBX21 TCF20 MEF2C SIRT2 FEM1B LDB2 ESRRG PAX8 PAWR THRAP3 FOSB CDX1 SOX9 SAP30BP HOXA9 CXXC1 FOXH1 ZMYND8 ZSCAN32 TMF1 MLLT10 MEOX2 HNF4G PPARGC1A MED17 ID3 SIX1 BATF UBA52 NFKBIL1 CTBP2 ANKRD46 TOB1 GATA1 ELK1 TLX1 SOX15 VAX2 RARA ZBTB7B NOTCH1 ZFP36 IRF2 SOX18 FOXP3 SALL1 EN2 GBX2 NHLH2 SNAPC4 CERS4 HMX1 DLX2 ZDHHC13 RARB MSL3 TLX3 SIM2 SMARCD1 CREBZF RFX3 ACTN2 TAF13 IRF7 MTERF1 HNF4A KLF11 NKX2-1 RERE SOX17 TLE1 HOXD4 PHOX2B ZNF174 EGR4 GATAD2A FOXN3 TARDBP FOXJ3 HLF SRCAP KLF4 PSMD9 MORF4L2 IRF1 HOXD11 TTF1 MTF1 HIVEP1 SREBF1 EID1 TAF9B TIAL1 ZBTB17 FOXN2 LMX1B ZNF93 GPN1 PLAG1 PFDN1 PAX9 SMAD5 KLF1 HOXD10 RUVBL2 GATA6 POU6F2 PRRX1 PIAS2 EHMT1 NR1I2 ID1 TONSL SAP18 COPS5 FOXN1 PHTF1 NKRF MEF2D PBX3 ZNF143 ZNF80 SUPT3H GMEB2 TAF6 CUX1 AATF HMGN5 HOXC11 EP300 YBX3 TEF REST PRRX2 GTF3C1 RFC1 POU4F2 NFKBIB ANKHD1 NFIB MYBL1 ZNF217 RXRG SMARCA5 NOC2L TBX4 E2F5 ANKRD36 ARB2A OVOL1 CDY1 SIX5 SHOX2 STAT5B ARNT2 RFX5 HNF1A CAVIN1 SPIB SERTAD2 EHF NFKBIE PRPF6 PRDM16 ATRX GTF2H3 ERCC8 HMG20B HSF1 ZNF215 CDYL SOX1 ELF2 GTF2B CREB5 SATB1 HOXD1 TP53BP1 PRDM2 FOXD2 NEO1 GTF2I ZKSCAN8 DACH1 HDAC3 ELL2 TAF15 PFDN5 ESRRA ELOC RUNX2 TEAD3 ZNF154 SMARCC2 MGA SKIL TWIST1 RNF4 PAX2 NR2F2 GRHL2 RLF FOXL2 ANKFY1 FOXA1 NFKB1 ZNF287 ST18 ZNF446 FOXF1 ZNF219 DCP1A TTF2 BCL10 YAF2 NFE2L3 TAL1 ILF3 MAFK RSF1 USF2 STAT1 SPDEF SMARCA4 ZNF268 KIDINS220 ZNF282 SMAD4 NOCT BRCA1 CELF3 ZBTB48 HDAC5 CBFB PITX3 RORC SIX3 MSRB2 SP1 NPM1 NUPR1 ANKRD53 LZTS1 ZNF117 MED24 MAGED1 RUVBL1 JUND CDKN2C TFCP2 SOWAHC NFYA TCF7L1 TARBP1 ZNF354A NKX2-5 SMARCD2 IRF2BP1 CUX2 ASB4 ASB8 UBN1 GFI1B SSX2 AFF1 ANKRD10 LSR SP4 KDM5B FOS ATF3 NKX6-1 PIR ZNF292 PTGES2 ZNF3 TP63 BCL11A ZNF14 MSX1 PBXIP1 ARHGAP35 ESR2 TSC22D3 SP2 ASCL2 TFDP3 FOXL1 AFF4 ZSCAN26 ALX4 LZTR1 FOXF2 MXD3 NKX3-1 TBP NCOA1 SOX21 CASP8AP2 TEAD4 ZBTB32 GTF2A2 HMG20A KLF5 NFIC NFATC1 HOXB2 LDB1 EDF1 MAF TCFL5 FOXC2 POU2F3 TLX2 BLZF1 ELF1 GTF3C4 ZKSCAN7 SMAD3 RING1 ZFP36L2 EZH2 CDKN2D YWHAH RXRB DLX5 SMARCA2 TFAP2B HDAC11 ZNF165 NR3C2 TBXT BTG1 ARID5B NR2F6 RELA BCLAF1 CYLD NRL MEIS2 ZNF189 XBP1 TRIM25 NPAS2 E2F4 MED1 POLR3E FOXD3 EGR3 ZNF142 LHX5 POU3F4 TBX10 DIP2A DCAF6 RFXAP HEY1 NSD1 ZSCAN2 HOXD3 SCAND1 TGS1 HEYL ZIC1 PTTG1 NOTCH2 ZNF141 ZSCAN16 AFF3 ELF5 ZNF33B ANKLE2 NKX2-8 ZNF281 ATOH1 UBP1 YEATS4 RCAN1 MLXIPL NEUROG3

Column: pone.0020804.s013.xls-Sheet1-Putative_master_regulator
Caption: transforming growth factor -1 (TGFB1), a master switch of EMT [24], with published evidence (**Table S8**)  List of 17 putative master regulators (integral -value ) which correlated at least one or more EMT-related functions and were known to be downstream targets of TGFB1 with published evidence from Ingenuity Knowledge Base ( http://www.ingenuity.com ). (XLS)  Click here for additional data file
Genes (16): ELK3 HIF1A SMAD3 AHR TLE4 FOSL1 SOX9 BCL3 PBX1 ELF3 TGFB1I1 PAX8 SNAI2 ANKRD1 TBX21 NPAS2

Column: pone.0020804.s010.xls-Supplementary_table_5-Gene_Symbol
Caption: may control the expression of E-cadherin in any of the 762 cancer cell lines (**Table S5**)  List of 370 putative master regulators of E-cadherin during the EMT which were estimated by NetworkProfiler. (XLS)  Click here for additional data file
Genes (318): HOXB9 ZNF444 CDKN2C CREM NR1I2 SNAI2 SOX9 TEAD3 SNAPC4 ZNF133 TGIF2 FOXD1 TAF5L ST18 AFF1 NEUROD1 ESRRG KLF3 CREB3L1 LHX2 ZHX3 IRF6 PPP1R13L SPI1 ZEB1 HMGA2 ABT1 TAF11 LRRFIP1 CCNE1 LDB2 DLX6 HOXA1 DEK FOXP3 TRIM16 TCF4 MYBL1 TRIP13 KLF4 ZNF117 NOTCH1 SMAD6 PAX8 KHDRBS1 POU2AF1 NAT8 IRX4 CEBPD PPARG CITED2 ZFP36 POU2F3 PIR SIM1 TCEA1 RPL7 MAF HTT MGA ALX1 RFX5 LZTS1 FOXJ2 TBX10 PBX1 BATF SMARCD3 TCFL5 ZBTB18 VGLL1 ZBTB16 TBX5 LMO3 NR2E1 OSTF1 HIVEP2 SOX15 NFIC SMARCE1 GATA1 MPHOSPH8 ASB8 RBPJL SNCAIP HMGA1 SOX4 BHLHE41 TEF GTF3A TANC2 TWIST1 ELL2 RUVBL2 SOX17 CDY1 TRIM27 MYCL SUPT5H ANKRD26 PBX2 KANK2 ZSCAN26 CEBPA ZNF14 BCORL1 TP63 HMG20B TGFB1I1 ERG NR3C1 CALR EMX2 TLE4 NR1H4 SSBP2 TEAD4 PBX3 TFE3 AFF3 PHTF1 XBP1 EAF2 TFEC GLI3 NFRKB MYB MYEF2 TDP2 FOXC1 CARM1 ASB1 FBXW7 SSRP1 GATA3 ZNF175 RELB NR4A2 GTF2F2 TOB1 MLLT1 BMAL1 TCF7 CREBL2 EHMT2 ASB4 AHR EHF OVOL2 ETV3 IRF1 CITED1 ZNF236 EPAS1 MBD2 NAB2 TTF1 ZHX2 KLF13 EP300 TCF12 TCF3 STAT5B HEXIM1 HOXA11 HNF1B JARID2 BRCA2 PAWR ETV4 ZEB2 RXRG MECOM PSMD9 HESX1 SOX12 TCEA2 ZBTB17 PTGES2 HES1 HOXB8 E2F3 HDAC4 ID4 ID3 NFKBIE CIITA BCL3 RUVBL1 TRIM29 KLF5 INVS HHEX TULP4 YY1 MITF HMG20A RUNX3 SOX13 SIRT2 NFE2L3 ZNF142 PYCARD ELF3 RXRB SMAD4 USF2 HCFC1 LSR NFKBIA ZKSCAN7 POU2F2 PGR KAT2B CBFA2T2 TAF7 BACH2 JUN SHOX2 TMF1 RING1 HOXC13 AR RREB1 FOXA1 ZNF3 SOX10 HEY1 GTF2IRD1 ZNF384 ZNF226 DMRT1 SMARCA1 PROX1 PIAS2 ELOA2 TFCP2L1 PIAS4 ATF2 IFI16 SUV39H2 PAX4 MXD3 SOX11 MXD4 ZKSCAN1 MTA1 RNF25 TFAP2C NKX2-1 YAP1 ELOB EZH2 TGIF1 NRL FOXO4 SATB2 GRHL2 SOWAHC YBX1 ZNF165 NR0B2 HLX SPDEF HCFC2 TAF15 MSX2 FUBP1 FEM1C TCF21 HMGN5 BCL10 SMARCC2 MAX IRF3 UBA52 ASH1L TRIP11 LYL1 LBH MYT1L PATZ1 CTNNB1 BHLHE40 TRPS1 RBPJ TAF5 SMARCA4 GTF2E2 CREB3 HSF2 FOXN3 VENTX GATA6 MEF2A ZBTB7A PTTG1 ANKEF1 DRAP1 CXXC1 HNF1A ANKRD6 FOXA2 PAX3 IRF4 FLI1 ZNF217 MRTFA GTF2H4 ACTN2 PRDM10 DAXX NR4A3 NOTCH3 SRF HOXD12 ID1 ATF1

Column: pone.0020804.s008.xls-Supplementary_table_3-Gene_Symbol
Caption: 50 functionally coherent genes with by using the extraction of expression module (EEM) [7] (**Table S3**)  List of coherent genes ( -value ) related to EMT calculated by extraction of expression module (EEM). (XLS)  Click here for additional data file
Genes (50): MMP2 PMP22 FOSB IFITM3 DCN NRP1 HIF1A GRB7 GAS1 LAMB1 DAB2 TSC22D1 COL6A1 FLNA INHBA F3 PPIC THBS1 TNC CTSH CCN2 EPCAM PDGFRB SPARC SDC2 UPP1 EGR1 ACTN4 CDH1 COL6A2 DUSP1 SERPINB5 MYH9 VIM IL11 IRF6 DDR2 TGM2 ID1 PLK2 HTRA1 PCOLCE SAT1 PROCR PDGFRA JUP CDH2 CTNND1 ITGB5 RRAS

Column: pone.0020804.s006.xls-Supplementary_table_1-Gene_Symbol
Caption: in the HG-U133A microarray gene set to 1183 transcription factors and 47 nuclear receptors (**Table S1**)  List of candidate regulators mapped to 1183 transcription factors and 47 nuclear receptors. (XLS)  Click here for additional data file
Genes (1219): SATB2 HIRA ZNF174 CIAO1 EHMT2 SPI1 TBX10 BCORL1 HESX1 RELA ZSCAN32 ERCC6 SCMH1 GLI2 HTATSF1 RCOR1 MED23 SP2 GBX1 ZBTB25 ATF7 TRIM28 CDKN2D ZNF446 MGA SIX1 ZNF14 TAF9 HOXC6 ELL2 GFI1 ESR2 RARG TSC22D3 TANC2 CERS6 DUX1 ZNF142 NFKBIE ZNF180 NHLH1 ZNF263 VAV1 MNX1 BPTF EZH2 DDX54 ZBTB7B SCAND1 GTF2H4 TRPS1 CBX2 MITF PML GMEB1 SOX18 FOXL1 HDAC9 HOXB3 MED21 ZNF83 NKX2-8 CCNT1 GTF3C3 MORF4L2 ZNF394 SSBP3 NANOG SUB1 NFE2L2 FOXD2 PMF1 ZNF253 AFF1 SRF SUPT6H E4F1 HMGA2 ETV4 SP4 BTAF1 GABPB1 SOX2 VGLL1 MYOD1 CBX4 SAP18 NEO1 CDY2B HOXD4 HDAC11 GTF2E2 KIDINS220 FOXD4L1 CYLD ZNF350 ZNF443 LRCH4 NFAT5 DR1 NR3C1 SOX30 ZSCAN2 MYBL1 FOXJ2 FOS HMGB2 NFE2L3 TBXT TFB1M ZNF202 TAF5 HDAC2 ZNF134 NFKB1 GTF3C2 LITAF RPL7 SNAPC2 RXRG PHF1 TUB TCEAL1 TBX6 NFKBIB MEIS1 GTF2H1 PRDM10 ATF6 LDB2 MXD3 TEF TP53BP1 TRIP13 TRIM24 TBL1XR1 BMAL2 SOX3 NR2C1 MTF2 STAT3 ARID4A CITED2 PPARD VAX2 ZEB1 ELF5 KLF3 RB1 HEY1 NFIL3 ZNF274 NFX1 EAF2 KEAP1 TBX21 WT1 TAF12 NAB2 ZNF3 ARNT2 ZNF85 TCFL5 PBX1 NCOA1 PLAGL2 MLLT10 THRA SIRT1 BRF2 TGIF2 PRRX1 NR4A2 MNT BRF1 TAF4B ZHX2 TGIF1 CLPB MAF BCOR KDM5A SIX3 KANK1 GTF3C1 ASB9 TCF7 FOXO4 DEK FOXN3 ZNF354A NOC2L PFDN5 PCBD1 POU4F2 GATA6 NR1D1 FOXP1 MXD4 NAT8 ETS2 MED4 EGR3 HES1 RUNX3 TBX2 ZFHX3 NOCT ZNF91 RNF19A ONECUT1 ID1 ELOA POU6F1 NR2F2 RUVBL1 RLF ATF3 E2F6 ZSCAN9 TCF25 MDM2 GATA1 ANKRD7 MYC RNF25 TBX3 CPAP PPARGC1A HOXB13 NR2E1 SMARCC1 LHX6 SUPT4H1 SUV39H2 ZKSCAN5 ZNF675 NR2F1 SIX2 TRIM22 FOXP3 CALCOCO1 FEM1B TSG101 HEY2 TRIP4 CAVIN1 SMARCC2 HIVEP2 TFCP2 HNF1B NR2F6 SS18L1 ZSCAN26 POU3F2 TIAL1 THRAP3 CNBP MED15 FOXD1 HOXD10 BRCA2 TFAP2C HLF TRIP11 HDAC3 CERS2 GTF2H2 PGR ERG SMARCA4 CXXC1 LBH PIAS2 TEAD3 TTF2 POU3F1 RAX ZNF211 MED24 SOX11 RXRA RORA MSX2 DIP2A KLF6 PDX1 SIN3B ID3 CIITA TRANK1 RELB ELK1 ZFP91 NOTCH1 NPM1 MAFG ZNF287 ZNF33B NR2E3 HIVEP1 HLX LHX2 SOX4 HOXD12 LMCD1 TAX1BP3 CIC PPARA MED27 TGFB1I1 SMARCD1 SMAD3 NMI ELL HOXA7 CREB3L1 ZNF593 STON1-GTF2A1L ZNF189 ISL1 SOX17 SMARCA1 NEUROD2 PGRMC2 NR1I2 BMAL1 CCNT2 EN2 CEP290 TLE2 SIRT2 NOTCH3 CREBBP KDM4A HOXA5 FOXD4 ZNF41 ZNF135 EHF HLTF HIF3A HOXD11 ZFX COPS5 GPN1 ELL3 TP53 ZNF236 MED20 CTBP2 RUVBL2 SOX10 ILF2 KLF1 MED16 MYT1L AFF3 IKZF2 SPIB NRIP1 PITX1 HOXC5 CDY2A NFKBIL1 ZNF35 CREM HNRNPD KLF10 ZSCAN16 CBFA2T3 TLX3 TBX1 LYL1 TAF13 SMARCA2 DBP FOXC1 RCAN1 SMAD9 TBX19 GAS7 SOX21 ELF4 FHL5 ONECUT2 CNTRL ECD SRSF2 NR0B1 CNOT2 TARDBP SMARCA5 ELOA2 TAF11 PRDM16 RBPJL MTF1 PTGES2 CDKN2A ZKSCAN7 FOXA1 FOSL2 TAF2 PA2G4 RAI14 HOXD9 CCNE1 ASH1L ESRRB WWTR1 ANKRD49 LBX1 MBD1 EVX1 BCL3 SERTAD3 ID4 MEN1 ATRX MRTFB REST NAA15 RBL2 SMAD1 PREB HOXA4 HOXC11 HSF2 ASCC1 MEF2A POU3F4 NCOA4 SAP30 BRD8 GRHL2 GTF2IRD1 ZNF140 BARX2 NR4A1 ZNF157 TAF7 RYBP FOXF2 ZFP36L1 AIRE IRF5 CERS4 PROX1 GTF2I PTTG1 CDKN2C TRIM25 YBX3 MSX1 MED17 SMARCE1 MED12 RING1 TSC22D1 CEBPB CRX ATF4 GTF2A1 PRPF6 RREB1 NEUROG3 LHX1 POU5F1 TDP2 HOXA6 FLI1 HOXA3 MEIS2 SUPT5H GTF3C5 MPHOSPH8 TEAD4 PAX2 SKIL DNMT3L ARID3A UTF1 FOSL1 TBX5 POU2F3 CCNH HOXD13 TAF6L CALR EMX1 SOX1 NFYA MAFB DMTF1 NME2 HOXB2 GFI1B YAF2 PRDM4 NKX6-1 EGR1 HAND2 TCF21 ESRRG TLE1 SIM2 AR TRIM16 BMI1 ZNF268 BRWD1 DCP1A CREB3 CARF CREG1 FOXF1 TFDP3 GBX2 RUNX2 BHLHE40 SOX14 TFAP2B VDR HSBP1 TRIM66 TLE4 MYNN NFE2L1 NFATC3 HDAC6 HIVEP3 MLLT1 BTF3 NFATC4 ILF3 HBP1 TP73 SP3 PBX3 NRF1 JUND ZNF384 KHDRBS1 HOXA9 BORCS8-MEF2B ZNF207 ATOH1 RBPJ PAX4 ATF7IP TGS1 GTF3A NR1I3 CBFA2T2 ASCL1 EID1 BARX1 MED14 COPS2 PITX3 RSF1 PCGF2 TAF6 E2F2 RARB RFC1 TFCP2L1 PAX5 ALX4 PAWR ZBTB38 DDIT3 MYBL2 ATF6B SERTAD2 KAT5 TAF1A ZNF227 STAT5A LZTR1 KLF11 ASB8 FOXJ1 HOXD3 HTT AATF ELF2 ZNF24 ZMIZ2 EHMT1 SMAD4 FOXE3 HNF1A MED7 TP63 POU3F3 OSTF1 BTG1 HOXB1 NAB1 MEF2C CTCF NEUROG1 RAD54L2 TONSL TCF15 MEOX1 UBN1 NR1D2 FOXC2 GATA2 CREB5 KDM5B ZIC1 TFDP1 TLX1 NFE2 ALX1 ALX3 TAF7L ANKRD10 PAX1 CEBPG SMAD6 NR4A3 HOXC8 RRN3 ZNF282 DACH1 POU6F2 ZMYND8 ARID1A ZBTB17 RUNX1 SOWAHC DEAF1 HEXIM1 ZNF423 BACH1 EN1 SMAD2 ZSCAN5A TBP TFAP2A GTF2A1L ENO1 TFEC GATA4 ZNF148 IRF7 TAF9B TRIM29 PIAS1 NKRF HDAC7 TCEA1 ZNF345 MED1 TFEB TTF1 CEBPA XBP1 GLI3 GCM2 NFIC PFDN1 PSMD9 ATN1 SALL2 YWHAH ASH2L ZKSCAN8 VEZF1 KAT6A IRF6 ATF1 GTF2F2 NKX2-2 ZNF93 MYF6 SREBF2 ZNF80 ZNF165 PIAS3 SNW1 NUPR1 RBM39 NR0B2 BATF3 CEBPE TAF1B IRF3 KLF12 MORF4L1 MYT1 ZFP36L2 SOX13 SUPT3H ZKSCAN3 ING2 RFX3 HHEX PLAG1 NFIB ZNF37A TAF1C BLZF1 C1D ASB6 PROP1 HOXB6 MLX MTERF1 ELK4 SMARCD2 ESRRA SATB1 MAX PITX2 CIRSR LMX1B ING1 TAF10 ZBTB32 IRF8 TBX4 ZNF136 NHLH2 NACA TULP1 HCFC2 HAND1 HMGA1 TRRAP PLAGL1 PPARG REL PYCARD POLR3E TBR1 IRF2BP1 KLF7 RNF14 NCOA6 JUNB HOXA1 TEAD1 YEATS4 DMRT1 FUBP3 NR1H4 RNF4 SNAPC5 ZFP37 IRF4 SPEN MYCBP SKP1 MRTFA GTF3C4 TMF1 THRB ELOC HOPX DIDO1 AHR MYEF2 PIR TFAM SMAD5 ANKZF1 MYF5 BRCA1 ELOB TOB1 STAT5B SIX5 ANKRD1 VSX1 ERF RERE ANKRD53 ARID5B POU4F1 CUX1 ZNF154 BCLAF1 POU5F1B AIP NOTCH2 ETV6 HDAC5 IKZF4 LMO1 POU2AF1 NR5A1 BATF SMARCD3 ANKHD1 NR5A2 CDX4 HTATIP2 YAP1 NFKBIA MEF2B MED6 HSF4 ZNF281 PEX14 NCOA3 RFX2 BUD31 TAF15 EGR4 ZBTB48 NKX2-5 CASP8AP2 DUX4 PTMA RBM14 PSMD10 NKX2-1 ACTN2 ANKRD55 ARNT NCOR2 ZBTB18 CNOT8 ASCL2 MAGED1 ZFPM2 TAL1 ELF3 LEF1 TFDP2 VENTX RBL1 BAZ2A IRF9 SOX12 GTF2H3 MAML3 KANK2 RARA BCL11A KAT2B GATAD2A SOX5 ZNF215 ZNF175 SMAD7 HMGN1 ATF5 MTA1 ZNF292 FUBP1 PHTF1 SALL1 CEBPD CREB1 RBFOX2 GTF2A2 RBCK1 ZKSCAN1 AFF4 ZNF141 ZNF45 SHOX2 SCML1 KMT2A NKX3-1 MEF2D MECOM ZNF226 MMS19 RNF2 FOXG1 YY1 NFRKB CARM1 DRAP1 ZNF117 GTF2B ZSCAN12 SRCAP NR3C2 POLR3D HR PDLIM1 ID2 FOXN2 FOXL2 JARID2 JUN ETV5 CDKN2B NKX3-2 SIAH2 GLI1 ETV7 HIC1 MXD1 PSMC3 MBD2 FEM1C NRBF2 RUNX1T1 BCL6 EED VPS72 NCOR1 PSMC5 OVOL1 HOXB5 TLX2 MYCL SCML2 AHCTF1 IRF2 INVS ETV3 POU1F1 FOXJ3 ASCL3 ATF2 RFXAP STAT1 CREBZF ANKEF1 FOXK2 CLOCK FOXO1 FOXM1 PHOX2B MXI1 RBBP7 HUWE1 FOXI1 SOX9 PRDM2 LHX3 DCAF6 BNC1 MAFK POU4F3 ZDHHC13 MSRB2 UBA52 TAF1 PBXIP1 KLF15 ZNF81 DLX4 E2F3 MAZ EP300 NPAS1 CDYL ST18 LHX5 PAX8 ELK3 CITED1 HOXA11 UBTF ESR1 HSF1 BAZ1B TCEA2 SLC2A4RG SSX2 HDAC4 PPP1R13L FOXB1 LDB1 ANKRD6 RORB CDX1 TCF7L2 MAML1 ZHX3 OVOL2 CAND1 NFIX ELF1 HOXC10 TARBP1 TCF3 MLXIPL TAF5L TCF12 FOXD3 NR6A1 STAT6 PAX7 HOXA2 TRIM32 EMX2 NFATC1 RXRB FOXA2 STAT4 HCLS1 PAX9 PHB1 HOXB8 HCFC1 LMO3 SQSTM1 TCF4 CDY1 CDX2 IKZF3 FOXN1 BTG2 PHB2 TADA3 RFX1 ARB2A SPDEF HEYL SEPTIN10 ZNF217 ANKLE2 HMBOX1 HOXC4 MAFF MBTPS2 ZEB2 ASB1 HMG20A PRRX2 UBE2V1 ETS1 E2F5 ECSIT SIM1 FOXH1 PAX3 SP100 SREBF1 CDY1B POLR3K PBX2 BARD1 RNF6 FOXE1 NRIP2 EGR2 ABT1 ZNF133 DAXX E2F4 REXO4 ETV1 E2F1 ANKRA2 DLX6 ANKRD2 FOSB MBTPS1 ZBTB16 PAX6 HOXB7 GSC2 SF1 ZNF219 NCOA2 IFI16 CREBL2 NFYC CRTC1 CELF3 SSX1 KLF2 SNCAIP ANKRD46 ZNF155 NRL DNAJB6 SHOX GCM1 UBP1 IRX4 TCF7L1 ADNP MZF1 POU2F1 ZBTB35 IKZF1 LZTS1 SRY PKNOX1 NR1H2 DLX5 NFKB2 KLF5 TRIM33 OLIG2 SOX15 SSBP2 USF2 RFX5 LMO4 EDF1 SP140 IRX5 MEOX2 MSC GTF2F1 HOXD1 CNOT7 TULP4 FOXO3 NR2C2 PHOX2A ZKSCAN4 YBX1 TFAP4 DLX2 NOTCH4 HNF4G SNAPC4 BACH2 PIAS4 HOXA10 HES2 CTNNB1 ZNF277 TRIM27 PRDM1 NPAS2 ZNF197 KLF9 MYB UBE2K FBXW7 MECP2 CBL GMEB2 TAF4 LSR POLD3 HNF4A ARID5A LRRFIP1 MYBBP1A ZBTB7A HIF1A EPAS1 GATA3 ANKRD36 SAP30BP CLIP2 SCRT1 ZNF132 ANKFY1 PATZ1 TFE3 TBPL1 MED13 TCF20 STAT2 TLE5 MTA2 HMG20B TCERG1 DUX3 BHLHE41 POLR2J2 FUS HMGN5 ZFP36 MYCN TSC22D4 HMX1 ARHGAP35 GABPA IRF1 RFXANK SSRP1 TWIST1 CAND2 HOXC13 KAT6B ZSCAN31 KLF13 POU2F2 ZNHIT3 FEV SUPT16H MSL3 CUX2 SP1 NEUROD1 ERCC8 PQBP1 HOXB9 MYOG NSD1 POLR2I ANKRD26 ZNF444 HDAC1 ZNF143 CDKN2AIP NR1H3 TADA2A ASB4 NFYB BCL10 PURA SIX6 SNAI1 GTF2E1 KLF4 CBFB RORC
